Paper: PMC12658746
Gene lists read by software from the paper's tables and supplementary files (Rummagene). Names were converted to human gene symbols, whatever the organism studied; row order is not kept.

Column: vdaf178.nxml-Table_1-Gene
Genes (15): ERBB3, MYC, NF1, PTPN11, TP53, PIK3CA, KDM6A, KRAS, BRCA1, CCND2, EGFR, CDK4, FGFR1, MDM2, BRAF

Column: vdaf178.nxml-Table_2-Gene_sample_at_biopsy
Genes (9): MYC, MYCN, CCND1, TP53, PTEN, AR, APC, KRAS, CHEK2

Column: vdaf178.nxml-Table_2-Gene_sample_at_18-month_follow-up
Genes (10): MYC, FAT1, AKT3, NF2, KRAS, TP53, CCND3, EGFR, PPP2R2A, AURKA
